Paper: PMC5915482
Gene lists read by software from the paper's tables and supplementary files (Rummagene). Names were converted to human gene symbols, whatever the organism studied; row order is not kept.

Column: fimmu-09-00813.nxml--Target
Caption: The promoter region of NT5E contains binding sites for the transcription factors SP**1**  List of transcription factors and miRNAs regulating NT5ENT5ESP1SMAD2SMAD3SMAD4HIF1AGFI1
Genes (7): GFI1, HIF1A, NT5E, SMAD2, SMAD3, SMAD4, SP1
